Paper: PMC7487720
Source: Rummagene, which extracts columns of genes from supplementary tables. Genes are given as human symbols even where the study used another organism, and not in the table's order.

Column: 12957_2020_1975_MOESM1_ESM.docx-1-Gene
Caption: 1j. In addition, the relationship between BSG expression and clinical parameters was shown supplementary **Table S1.**  Additional file 1: Supplementary Figure S1. Integrated assessment of the BSG mRNA level in thyroid cancer (THCA) based on gene microarray. A: Forest plot; B: Sensitivity; C: Funnel plot (Begg’s test); D: Funnel plot (Egger’s test). Supplementary Figure S2. Expression level of BSG confirmed using sROC curves using microarray data. A: Sensitivity; B: Specificity; C: Positive likelihood ratios; D: Negative likelihood ratios; E: Diagnostic odds ratio; F: AUC of sROC. Supplementary Figure S3. Roc curve of top 10 hub genes in thyroid cancer (THCA) based on RNA-seq data. A: Cyclin dependent kinase 1 (CDK1); B: kinesin family member 11 (KIF11); C: topoisomerase (DNA) II alpha (TOP2A); D: ribonucleotide reductase regulatory subunit M2 (RRM2); E: microtubule nucleation factor (TPX2); F: PDZ binding kinase (PBK); G: maternal embryonic leucine zipper kinase (MELK); H: DLG associated protein 5 (DLGAP5); I: kinetochore complex component (NDC80); J: and nucleolar and spindle associated protein 1 (NUSAP1). Supplementary Table S1. Clinical pathological parameters and BSG expression in THCA data from IHC. Supplementary Table 2. The scores and expression of Top 10 hub genes in THCA
Genes (10): CDK1 DLGAP5 KIF11 MELK NDC80 NUSAP1 PBK RRM2 TOP2A TPX2
